Source: Rummagene, which extracts columns of genes from supplementary tables. Genes are given as human symbols even where the study used another organism, and not in the table's order.

Genes (27): MYO19 GIPR RPA1 TP53 KAT2B MYO5B BMP2K HTT TCF3 REST UTRN PLEC GOT2 KLRD1 BLM ABL1 SVIL MPP3 TLR10 MAPK6 BAG3 PLEK DDX19B CCT5 SP3 IL16 TRIB3
Column: mmc13.xlsx-Supplementary_Table_12-Table_S12_Details_regarding_the_specific_alleles_used_to_test_GeneEMBED_high-confidence_candidate_genes_are_given_below_Related_to_Figure_4
Caption: as brief description of their putative effect on their target gene are available in **Table S12**  Table S12. Drosophila homologs of high-confidence GeneEMBED candidates, related to Figure 4

Genes (87): RIPK4 CSF1R SP3 ABCC4 UMPS FBXW8 POLQ CCNH HERC3 FN1 SYNJ1 POLD1 MYC CYP2B6 EPHX2 SCARB1 HSPBAP1 DLG1 PLEK ABCC11 LRRC17 PEG3 C8G BRCA1 MBL2 ADAR ABCC1 THBS1 TBC1D2 REST PI3 IL4R IRAK2 BAZ1A POLE ASB6 ACTR1B BMP4 WDHD1 TGFB1 HSPA4 PRSS57 UTRN MAPK6 NQO1 CTSB LRIG1 CXADR GMPR2 TLR4 TOPBP1 PAICS MAVS LGALS3 ANKRD44 RHOBTB3 EHBP1L1 IRF7 KAT2B KDR MCM8 SLC6A15 BMP2K EREG APOE PASK MAPT EPRS1 ICAM3 PDHX MRPS7 GNB3 ALB DNAH8 LPL RHBDF2 DNAAF11 DNAH11 CASP9 PLEC FRZB STIL VPS13C TNNT1 ARHGEF3 TRIB3 ANLN
Column: mmc2.xlsx-Supplementary_Table_1-Table_S1_Candidate_genes_identified_by_GeneEMBED_on_various_cohort-VIS_combinations_column_label_using_the_STRING_network_Related_to_Figure_1
Caption: and 128 candidates in the Discovery Cohort and 120 genes in the Extension cohort (**Table S1**)  Table S1. STRING network gene lists, related to Figure 1

Genes (146): IRF7 BRWD1 SUCLG2 GLI3 LUM ZNF611 EPRS1 BLM CLSPN POMC TRPA1 TXNDC16 CAPS2 FBXO2 EGF GNGT2 TLR2 MET IL4R ANKRD53 PDLIM4 REPIN1 TSPO CES1 HMMR ANK1 TCF3 MUC5B HIVEP2 RANBP2 UBD ZFPM1 GMPS RET APOE ZNF91 LRRK2 CTBP2 CLIP1 KNG1 NOS2 FLT3 TLR1 NRG1 PARP9 NCOA1 RAD51D DCLRE1C EPHA2 BAG3 CD48 HTT ACTR1B KIF2C ZNF267 EPHB4 CLEC7A AQP7 PGR CYP2C9 DPYD MLH1 CSF1R FANCI DCAF13 S1PR3 PTPRZ1 CASP7 MRPL13 BMP2K PLA2G6 LARS1 PRELP TTC28 RIOK2 SST AGXT MAPT TFPI PCNT PLEK CASR COX11 FOXM1 ALDH18A1 PMPCB TLR6 GIPR SP3 MAPK3 MLKL CCT6A ABL1 RPA1 NUP98 NPS LGALS3 ERAP1 MAPK6 RNASE12 DNAJC10 TNS3 NDUFA9 GNAS MC1R MPP3 TRIB3 TYK2 GABPB2 NMU PIK3C2B PLAU PLAT MYO9B LRRC40 RIPK4 RIPK3 TAP1 VDR BRCA1 CENPF CRLF3 ZNF451 HSPA4 UTRN CENPM FOS RB1 EPHA10 CAMKK2 CYP4B1 LTN1 SERPINA1 HPGDS KIF23 CFTR AGRN PLEC ESR1 REST DNAI7 OAS3 TST HERC6 PARP1 ZNF93
Column: mmc2.xlsx-Supplementary_Table_1-Unnamed_1
Caption: and 128 candidates in the Discovery Cohort and 120 genes in the Extension cohort (**Table S1**)  Table S1. STRING network gene lists, related to Figure 1

Genes (158): NDUFA10 POLE VPS13B LRRC71 UTRN SYNJ1 ELN ABCC1 HK2 GNB3 ALB NOC2L LGALS3 BRD2 NUF2 ZNF3 GRK4 ANLN ANPEP GSN DLG1 SRRM1 ERBB2 NCOR2 SERPINF2 FLT3 ZNF224 TMF1 HERC3 TP53 CDH1 ARFGAP1 INVS SCARB1 ATM DSTYK BPTF MYC THBS1 ZNF117 CLSPN CASP8 ZKSCAN3 KIT GMPR2 RHBDF2 MYB PRDM10 EREG EFCAB3 VTN PIK3CG CCT5 BCLAF1 PIK3C2G WDHD1 PAICS JAK2 NQO1 PLEK DST MZF1 ANKRD44 FURIN CTNNAL1 BRD1 GAMT SORL1 ACTR1B ZRANB3 IL4R DOCK4 SENP6 APPL1 MAPT POLA2 RHOBTB3 TRAF3IP2 PDHX POLI KAT2B ASPM HSPBAP1 NOTCH3 PRKAG3 CSF1R NMBR SKIC2 RUNX3 APAF1 PRIM1 VAV1 POLD1 SERPINA1 MAPK6 ABCC4 HSPA4 NACAD TPO ROR1 FANK1 SPG7 TBL2 MAP3K1 DDX60L PCMTD1 COMP FOS MBL2 TOPBP1 REST DNAH8 DNAJC10 ABCC3 POLQ OAS3 MYO5B SETMAR MCM8 KIF9 ADCY7 UMPS GSPT1 POLN CREBBP CCNH PCK1 ZNF35 IFI16 CR1 HADH BMP2K INSRR DNAJA3 PDGFRB ACACB EPRS1 LIMK2 HERC1 FRZB GHR DHX36 TLR4 LRRC17 RRP12 FBXW8 EPHX2 RUNX1 CAT DNAAF11 CLGN RNASEL SOS2 PPP1R12A IL16 TPR GOT2 HDC
Column: mmc2.xlsx-Supplementary_Table_1-Unnamed_2
Caption: and 128 candidates in the Discovery Cohort and 120 genes in the Extension cohort (**Table S1**)  Table S1. STRING network gene lists, related to Figure 1

Genes (153): ZNF91 VPS13C MAPK15 ACLY GAK MAP3K1 GTF3A VWF RIPK4 PIKFYVE DNAJC10 MAPK3 HUNK CYP4F2 ACADS ANXA5 PRKCE ESR2 GNGT2 CR1 BPTF TNFRSF10B KLC4 S1PR3 HSPA4L VDR F5 NVL ICAM1 ACTR1B NPS BLM MX1 PLG TERT ERBB2 ATP11B DMWD PLEK APOE PIK3C2B MYO5B MSH4 HSPA4 AARS1 DEFB108B UMPS AKAP13 PHLPP1 EPHA2 CD86 ARFGEF1 ZNF160 XRN1 MET REST SMTN COL2A1 ADCY4 ACTN1 KITLG HIVEP2 IRAK3 GLI3 NGF ROR1 SYNJ1 TANC1 NMU PTPN14 PDGFRA PIK3CD DCLRE1C TCF3 PFKL MPP3 TP53 EBNA1BP2 LUM KAT2B LGALS3 TSR1 TRH MAPK6 CYP2C9 ITSN2 EXOSC3 KIF23 PKDCC NCAN DHX58 PCNT KAT6A SMG1 GABPB2 CD48 SMARCA2 PARP1 FOXM1 BMP2K GABBR1 ANKRD28 ASB2 RET TXNDC16 GIPR LGR4 SON EPHA1 FBXO2 CAPS2 ITPA UBD TFPI CENPF TLR2 DEFB119 CES1 BYSL GOT2 BDNF NOS2 PFAS CP ACE RIPK3 GMPS HTT FANCI PNPLA7 CARD10 DNAI7 FLT3 POMC FLNC ACACB RHOBTB3 CSF1R BMP2 DPYD CRLF3 CCT5 PTPRJ MLKL ABL1 HERC6 KDR BRD2 FGFR4 BRD1 FLII CLIP1 EPRS1
Column: mmc2.xlsx-Supplementary_Table_1-Unnamed_3
Caption: and 128 candidates in the Discovery Cohort and 120 genes in the Extension cohort (**Table S1**)  Table S1. STRING network gene lists, related to Figure 1

Genes (135): DNAH8 EGFR ANK3 HIF1A ATM MSH4 ACTR1B CENPM ITGA2 IGF1R HDAC7 CDKN1A RAD52 RPS6KB2 BCL2A1 SELL PIK3CG BRCA1 PIK3C2B IFIT2 DDX54 PHLPP1 CAD TRAP1 SUCLG2 RBL2 LAMC2 KDR OR10T2 GPCPD1 RANBP2 HERC1 TIE1 FRZB NPHP3 ZNF680 PRDM14 PMPCB FAM81B PTCH1 HSPA4 PDGFRA RAD51D ZNF92 EPHA1 MYBBP1A ERBB2 PIK3CA FLT1 HERC6 NKTR KLK3 CACNA1A LGALS3 CHD1 PTPRD MSH2 PEPD CLSPN FOS TNFRSF25 CALML4 RAD51C PLAUR PHGDH TTC21A GART CACNA1S ADCY2 ALDH1B1 BIRC2 ABCC3 KNG1 BYSL PRKACG TLR4 PPARA RAD54L DPYD VCAN CDK13 WDHD1 TJP1 DEFB128 PEG3 NCOR2 INVS EPRS1 FANCC PI3 AXL SPAST ZFPM1 NFKBIE TPR GOLGB1 SMARCA2 MET PDIA6 ACE KDM5A CTSB SELP PLCB3 KIF23 CXCL16 MCM8 TBC1D2 NCOA1 NRG1 RNASE12 OPRM1 MKKS MRPL47 TNS1 NDC80 RNASE9 OAS2 SHANK2 HNF4A SYNJ1 REPIN1 RIPK2 EPHA10 CPT2 TLR2 ATXN3 CD86 TTC28 NQO1 TYK2 SPTB PGR FN1 FANCD2
Column: mmc2.xlsx-Supplementary_Table_1-Unnamed_4
Caption: and 128 candidates in the Discovery Cohort and 120 genes in the Extension cohort (**Table S1**)  Table S1. STRING network gene lists, related to Figure 1

Genes (135): ABCC3 CYP2B6 LAMC2 CHD1 CENPF NOS2 MPHOSPH8 TNS1 PTCH1 DNAJC10 PHGDH MCM8 CSF1R NDC80 RIPK2 TPR ALDH1B1 IGF2R CTSC OPRM1 FGFR4 TYK2 CTSS BLK MUTYH UBD GPCPD1 EPRS1 TLR2 CPS1 KIF15 ATR TJP2 JAG1 ESR1 FOS ANK3 BRCA1 EPHB2 IFIH1 DNAH8 MYBL2 CMPK1 PIK3CD PDGFRA TNFRSF25 NRG1 PEG3 UMPS CD86 ERBB3 NNT CD44 FGFR1 ATP11B MTHFD1 HIF1A MYO5A PIK3CG HADH HDAC4 CALCA IRAK4 TOP2B KNG1 PPP1R12A MAP3K1 HERC1 KAT2B MAP3K5 CASP7 VWF OR10T2 SLC22A1 ACTR1B TTC28 CR1 RIPK3 WDHD1 GATA2 RAD51C ADCY7 SCARB1 BYSL CALML4 BIRC2 APP BDNF ANKRD17 BCL2A1 ADCY6 ANPEP GAK AQP1 ACE SERPINE1 TIE1 LRRC8E LCP2 DSC3 FLT1 PDGFRB KDR PHLPP1 TLR4 BPTF RBL2 LRRN1 NCOR2 FRZB ACACB DEFB119 ATM SHANK2 SOS2 MET ZAP70 ADCY2 IDH1 RAD54L KIF23 RAD51D TRAP1 MSH6 FGFR3 CACNA1A FBXO5 CDC25C LGALS3 SPTB SUCLG2 CAD AFP KITLG EPHA1
Column: mmc2.xlsx-Supplementary_Table_1-Unnamed_5
Caption: and 128 candidates in the Discovery Cohort and 120 genes in the Extension cohort (**Table S1**)  Table S1. STRING network gene lists, related to Figure 1

Genes (99): PPHLN1 TSSC4 KCNIP2 RNF43 TNIP1 ABCC1 DLG1 CCL1 ZFAND4 CEACAM6 MCM2 CCL14 ATL1 STIL CCL15 CHRNB2 MYO19 KCND3 MAPT TREM2 LGALS3 SLC39A4 DDX5 TLR10 ECH1 CHRNA6 WNT7A RASSF7 EHBP1L1 TFAP2C RECQL5 CDS1 CNOT12 ANKH DDR1 TNFSF18 CRELD2 CXCL12 MAPK6 GFRA2 ATXN7 LAMTOR5 TP53BP2 NINL NUBP1 NQO1 PAICS CXADR BTNL8 WDHD1 MYC CEACAM8 CCR1 BYSL CALCOCO2 CCL24 FXYD7 CPAP FCRL4 CHRNA5 TNFRSF18 FN1 EEF2K IDI2 BCLAF1 GRIN3A CTSB CCR8 SLC6A15 MUC15 TRIM25 DYDC2 ADAMTSL4 ANLN MRPL47 TNNT1 NDUFA10 APOE CEBPA RFESD DISC1 BRCA1 CRHR1 KCNIP1 HBQ1 MAVS CCL16 CPEB1 MAGI1 PRKRA MTMR4 AGAP1 MRPL28 VPS53 NME5 FAM171A2 NOTUM ECSIT SLC16A7
Column: mmc6.xlsx-Supplementary_Table_5-Table_S5_Candidate_genes_identified_by_GeneEMBED_on_various_cohort-VIS_combinations_column_label_using_the_HINT_network_Related_to_Figure_1
Caption: 1, and GWAS Meta two references (one-tailed hypergeometric p = 0.0014, 0.0058, and 0.015) (**Tables S5**)  Table S5. HINT network gene lists, related to Figure 1

Genes (87): NINL TCF3 CHRNA4 BRCA1 NOTUM ESR1 HTR1B TSC22D1 ITGA4 SYNPO GDNF GFRA1 TLR6 ABL1 DYDC2 EVC2 GOLGA2 CEACAM8 CALCOCO2 CNTRL TLR1 NCOA1 HLA-DPA1 CCL20 MYBBP1A BLM DDX19B IL22RA2 LRRK2 CREB3 MAPK6 POMT1 APOE LAMTOR5 CEP128 MRPL38 KRT40 FOXM1 GGPS1 PRMT6 OXSM GFRA2 SEC16A GNAS TLR10 MPP3 ABCB4 DSP RMND5B PTPN14 PMF1 AGRP CISD3 BAG3 TCTN3 PANK3 CTBP2 CHRNA6 PIGY NME5 CPEB1 PTPN3 SLC16A7 IL22 DCLRE1C CCHCR1 UIMC1 NRTN NDUFA9 ESR2 IDI2 CEP250 PARP1 ATXN1 KIF13B TSR1 HTT TUSC1 LPIN3 LGALS3 CEACAM6 KCNIP1 LARP7 RPA1 SH3D19 COMMD10 CAND1
Column: mmc6.xlsx-Supplementary_Table_5-Unnamed_1
Caption: 1, and GWAS Meta two references (one-tailed hypergeometric p = 0.0014, 0.0058, and 0.015) (**Tables S5**)  Table S5. HINT network gene lists, related to Figure 1

Genes (98): MTA1 SVIL CEBPA CNOT12 CCNJL SIRPB1 MRPL47 GTF3C1 LLGL2 WNT7A KCND2 EEF1D CCR8 BCLAF1 SRRM1 MYOG ADAMTSL4 MAPK6 GIGYF1 TNIP1 SERPINA10 ATXN7 CCL1 G6PC1 KAT2B VCAM1 NINL PAICS DST ARFGAP1 AZU1 ZKSCAN3 SLC45A2 CLGN KCNIP1 ILF3 TREM2 FLCN KLRD1 VPS53 ERBB2 TRAF3IP2 LGALS3 SCN1B ZC3H3 DDX19B APPL1 LARP7 WDR18 NDUFA10 TOLLIP SCN4A DNAAF11 ACTR1B DLG1 ECSIT FNIP2 GIP MRM1 DNAJA3 NUF2 NACAD USHBP1 ZNF614 HIPK4 MCM2 MAPT RASSF7 PF4 RHOBTB3 ANLN TP53BP2 MYC MTMR4 EEF2K GRIN3A NQO1 NOTUM KCNIP2 SIPA1L1 S100A2 MYO19 FBF1 GIPR PCM1 ECE2 RRP12 FBXW8 FN1 DISC1 RNF43 CCHCR1 TP53 CDH16 EPN3 NFIX ABI3 TNFRSF14
Column: mmc6.xlsx-Supplementary_Table_5-Unnamed_2
Caption: 1, and GWAS Meta two references (one-tailed hypergeometric p = 0.0014, 0.0058, and 0.015) (**Tables S5**)  Table S5. HINT network gene lists, related to Figure 1

Genes (92): PTPRO KCNG4 CCR4 MPP3 KRT31 TP53 ESR2 MYO19 GIPR GIP IL22RA2 LZTS2 ARL14EP MTUS2 SLC25A47 DMWD GOLGA2 DDX19B FN1 TCF3 CREB3 GDF5 NOTUM CCR6 PRMT6 BYSL B3GALNT1 RET USHBP1 MAVS HGD SERPINA10 CCL20 TAX1BP1 LGALS3 TSR1 SLFN5 PLSCR1 HTT FOXM1 RNF216 ITPA RIPK3 TREM1 CISD3 FBF1 PTPN14 BATF3 KLC4 XRN1 CCL17 CAND1 EXOSC3 ESR1 ABL1 TCTN3 DVL2 DSP LARP7 CXCL12 IL18 BLM MAPK6 IL18R1 ZZEF1 KLRD1 CHRNA6 LRRK2 PYGB NINL OXSR1 SH3RF3 TREM2 CCHCR1 APOE CHRNA4 GFRA1 FLNC IL18RAP GAK BAG3 EPHA2 NDUFA9 MRPL38 PARP1 HSPA4L ATXN1 KLRC2 SLC45A2 MTCH2 KRTAP5-9 AGRP
Column: mmc6.xlsx-Supplementary_Table_5-Unnamed_3
Caption: 1, and GWAS Meta two references (one-tailed hypergeometric p = 0.0014, 0.0058, and 0.015) (**Tables S5**)  Table S5. HINT network gene lists, related to Figure 1

Genes (87): PEPD PF4 NINL KCND3 TNFSF18 CHRNB2 ITGA4 ATXN7 WNT7A BRCA1 IFT70A EGFR APOBEC1 CGN EYA4 STIL PLAUR SLC16A7 GFRA2 WDHD1 LGALS3 GABRB2 EVC2 HIF1A XCL1 HTR3C GABRA5 IL22 CEACAM6 GOLGB1 TNFRSF18 LRRK2 ARRDC1 RIF1 CREB3 IQCB1 PTCH1 CEACAM8 UBASH3B COA6 IFNL3 NRTN NIN FN1 CALY RRP7A ATM TMEM190 TRAP1 FAM20A AKNAD1 ZACN ATXN1 TBC1D4 CHRNA6 CEP63 MRPS18B DRD1 CHRNA4 STX18 KRT40 ZC3H3 NTAQ1 FANCD2 CHRNA5 NAGS MRPL47 GABRB3 NOTUM BYSL IL22RA2 FAM161A CAD CPEB1 MYBBP1A NRG1 KCNIP1 FOS CD69 GDNF TICAM1 UCN A1CF NFKBIE FCRL4 PLEKHA7 SUCLG2
Column: mmc6.xlsx-Supplementary_Table_5-Unnamed_4
Caption: 1, and GWAS Meta two references (one-tailed hypergeometric p = 0.0014, 0.0058, and 0.015) (**Tables S5**)  Table S5. HINT network gene lists, related to Figure 1

Genes (92): DBN1 UBASH3B DNASE2B DSP MAL HIF1A IDH1 EYA4 CCL19 NRG1 FAM161A NOTUM FN1 FNIP2 CCR7 RPGRIP1L FNIP1 USP20 USP21 SUGP1 CKAP4 CHRNA6 TJP2 LYNX1 ATXN1 PAAF1 APP ARRDC1 WNT7A CACNA1A SCN1B TRAP1 CNOT1 CD69 PTCH1 TKT GOLGA2 LSMEM1 HDAC4 RIPK3 CHRNA5 PRRC2B IL22RA2 ERBB3 PCM1 ZNF529 ANKRD13C CHRNB4 CAD LNX1 DUSP6 TMEM190 SH3RF3 GABRB2 CDC25C TICAM1 NTAQ1 SEC16A IFT70A NCOR2 WDHD1 MRPS18B CENPO MYL2 CDS1 EWSR1 ESR1 NINL SLC45A2 TLN2 DENND4C TREM2 DSG1 KCNMA1 ATXN7 LRRK2 DPP4 ADM ITSN1 KASH5 BYSL MCM2 FLCN TLE2 PIK3CG DPYS LGALS3 SCN4A PTGDR MRPL47 RRP7A KCNIP2
Column: mmc6.xlsx-Supplementary_Table_5-Unnamed_5
Caption: 1, and GWAS Meta two references (one-tailed hypergeometric p = 0.0014, 0.0058, and 0.015) (**Tables S5**)  Table S5. HINT network gene lists, related to Figure 1

Genes (23): ATXN7 IL16 APOE CALCOCO2 KAT2B PHLDA3 DLG1 MAVS MCM2 MAPT PRKRA TOPBP1 MYC IRF7 BRCA1 DDX5 FBXW8 CIDEB FN1 SVIL OBSL1 NQO1 ANKH
Column: mmc9.xlsx-Supplementary_Table_8-Table_S8_Candidate_genes_identified_by_GeneEMBED_on_various_cohort-VIS_combinations_column_label_using_the_Brain_specific_network_Related_to_Figure_1
Caption: (permutation-based Z score = 2.11–3.91) and AUROCs = 0.64–0.82 (permutation-based Z score = 2.43–6.07) (**Tables S8**)  Table S8. Brain-specific network gene lists, related to Figure 1

Genes (22): TCF3 BAG3 DSP SP3 BRCA1 DPP4 SQSTM1 IRF7 TESC MC5R LRRK2 TNFSF15 BLM RPA1 APOE STX6 TNFRSF6B HTT PARP1 EIF2B4 GNAS MYBBP1A
Column: mmc9.xlsx-Supplementary_Table_8-Unnamed_1
Caption: (permutation-based Z score = 2.11–3.91) and AUROCs = 0.64–0.82 (permutation-based Z score = 2.43–6.07) (**Tables S8**)  Table S8. Brain-specific network gene lists, related to Figure 1

Genes (25): RUNX1 TRAF2 OBSL1 TNFRSF14 CDH1 ATXN7 RHOBTB3 TP53 EEF1D TP53BP2 MYC FN1 TRAF3IP2 IL16 CASP8 KAT2B DLG1 FBXW8 SVIL NQO1 TCF3 CTNNAL1 PHLDA3 CREBBP MAPT
Column: mmc9.xlsx-Supplementary_Table_8-Unnamed_2
Caption: (permutation-based Z score = 2.11–3.91) and AUROCs = 0.64–0.82 (permutation-based Z score = 2.43–6.07) (**Tables S8**)  Table S8. Brain-specific network gene lists, related to Figure 1

Genes (22): USP2 LGR4 MAVS PRKCE APOE RIPK3 HTT LNX1 BAG3 FN1 TCF3 BLM LRRK2 PARP1 RPA1 TP53 HDAC5 ATXN7 TXNDC17 CREB3 TNFRSF6B TNFSF15
Column: mmc9.xlsx-Supplementary_Table_8-Unnamed_3
Caption: (permutation-based Z score = 2.11–3.91) and AUROCs = 0.64–0.82 (permutation-based Z score = 2.43–6.07) (**Tables S8**)  Table S8. Brain-specific network gene lists, related to Figure 1

Genes (23): HIF1A NRG1 APP LRRK2 BRCA1 MYBBP1A CREB3 LGALS3 FHOD1 ACIN1 ATM FN1 USP8 RPS6KB2 HDAC7 FBXO6 ATXN7 FOS EGFR NCOR2 DHRS2 OBSL1 APC2
Column: mmc9.xlsx-Supplementary_Table_8-Unnamed_4
Caption: (permutation-based Z score = 2.11–3.91) and AUROCs = 0.64–0.82 (permutation-based Z score = 2.43–6.07) (**Tables S8**)  Table S8. Brain-specific network gene lists, related to Figure 1

Genes (17): LRRK2 TRAP1 NRG1 ATXN7 RIPK3 FBXO6 MCM2 DPAGT1 NCOR2 NCBP1 MYBBP1A HIF1A RPS6KB2 FN1 LNX1 OBSL1 APP
Column: mmc9.xlsx-Supplementary_Table_8-Unnamed_5
Caption: (permutation-based Z score = 2.11–3.91) and AUROCs = 0.64–0.82 (permutation-based Z score = 2.43–6.07) (**Tables S8**)  Table S8. Brain-specific network gene lists, related to Figure 1

Genes (31): TREM2 RPA2 SH3BGRL2 PRIM1 DRC3 PEMT TNFRSF17 SORL1 KANSL1 TRIAP1 CBR3 MDH1B SLC36A1 BPIFA3 PGLYRP2 ADRA1A CFAP74 RARS1 MICA APOC4 TCP1 APOE CDS1 SGSM2 TGFBR1 ST14 CNN2 DHRS4L2 S100PBP TOMM40 SAA4
Column: mmc3.xlsx-Supplementary_Table_2-Table_S2_Candidate_genes_identified_by_MAGMA_in_the_two_AD_cohorts_Related_to_Figure_1
Caption: genes in the Discovery cohort and only seven in the Extension, with no overlap (**Table S2**)  Table S2. MAGMA gene lists, related to Figure 1

Genes (7): TPO BRINP2 KIAA1614 CACNA1H FLT4 NKX3-2 GGT5
Column: mmc3.xlsx-Supplementary_Table_2-Unnamed_1
Caption: genes in the Discovery cohort and only seven in the Extension, with no overlap (**Table S2**)  Table S2. MAGMA gene lists, related to Figure 1

Paper: PMC9581494
